Paper: PMC9773074
Gene lists read by software from the paper's tables and supplementary files (Rummagene). Names were converted to human gene symbols, whatever the organism studied; row order is not kept.

Column: Table_4.xlsx-Sheet1-Unnamed_1
Caption: positioned within the gene body, and nine sites were in the open sea ( **Supplementary Table 4**)  Click here for additional data file
Genes (6): AP5Z1, CFDP1, HSD17B7, SIRT6, SMG6, TRAPPC9

Column: Table_1.xlsx-Sheet1-Unnamed_1
Caption: adjusted P-value=7.38*10-3, the mapping genes are PIP5K1A, PAOX, and C7orf20 ( Figure 1C ; **Supplementary Table 1**)  Click here for additional data file
Genes (22): C2CD3, CASKIN2, CRTAP, CRYBB3, DOK7, FBXL16, HDIP1, HSPA1L, LAMA4, LMBR1, MYT1L, NLK, OR2G6, PAOX, PCNX1, PIP5K1A, PPP1R13L, RBFOX3, STATH, TACC2, TRHDE, UBR2

Column: Table_3.xlsx-Sheet2-Unnamed_1
Caption: . Furthermore, the methylation levels of 2/19 were hypomethylated, while 17 were hypermethylated ( **Supplementary Table 3**)  Click here for additional data file
Genes (19): CAV3, CLASP1, EGFR, ENAH, FES, GAK, MDC1, MYH9, PI4KA, PIP5K1A, PPFIA1, PROCR, RPL18, RRAS2, RSU1, SRC, SVIL, TNS3, ZFYVE21
